Paper: PMC4910511
Gene lists read by software from the paper's tables and supplementary files (Rummagene). Names were converted to human gene symbols, whatever the organism studied; row order is not kept.

Column: v1.xml-Table_4-Gene_ornearest_gene
Genes (26): GLIS3 FTO KCNJ11 ADCY5 THADA IGF1 TCF7L2 TSPAN8 HHEX CRY2 IGF2BP2 CDKAL1 NOTCH2 SLC30A8 SLC2A2 JAZF1 ADAMTS9 GCKR FADS1 G6PC2 WFS1 HNF1B GCK MTNR1B PROX1 MADD

Column: v1.xml-Table_5-Gene
Genes (14): TCF7L2 SLC2A2 MADD THADA CRY2 G6PC2 JAZF1 FTO GLIS3 IGF1 GCK MTNR1B ADCY5 PROX1

Column: v1.xml-Table_6-Gene
Genes (16): CRY2 ADCY5 FADS1 GLIS3 GCK PROX1 SLC30A8 MADD HNF1B JAZF1 SLC2A2 TCF7L2 IGF2BP2 FTO MTNR1B THADA

Column: v1.xml-Table_7-Gene
Genes (12): SLC2A2 PROX1 SLC30A8 TCF7L2 FADS1 G6PC2 THADA MADD GCK MTNR1B FTO ADCY5
